Source: Rummagene, which extracts columns of genes from supplementary tables. Genes are given as human symbols even where the study used another organism, and not in the table's order.

Genes (47): ACP5, ALOX5, ASIC3, ATP6V1E1, ATP7A, B2M, BACH1, BTBD9, C1QA, C3, CALR, CD163, CDR2, CH25H, CLCN3, CP, CYP19A1, CYP2D6, CYP2E1, CYP46A1, CYP4X1, E2F2, FLVCR2, GCLC, GLRX2, HBQ1, HMOX1, KHNYN, LAMP2, MYC, NCOA4, OSBP2, POLA1, PPP2R5B, PRIM2, RAP1GAP, RRM2, RTEL1, SCD5, SLC6A9, SRI, STEAP2, STEAP3, TBXAS1, TMCC2, UCP2, UROS
Column: DataSheet_1.csv--gene
Caption: P < 0.05, 47 genes were identified as potential risk factors related to OS (**Table S1**)  Click here for additional data file

Paper: PMC8458946
